Paper: PMC7090191
Gene lists read by software from the paper's tables and supplementary files (Rummagene). Names were converted to human gene symbols, whatever the organism studied; row order is not kept.

Column: pgpm-13-105.nxml--FRS
Caption: Tables 1 and **2**  Survival Prediction: List of the Most-Frequently Sampled Genes by the Different AlgorithmsZNF658LIMK2HAPLN2237969_atLOC644135240923_atANKRD54UBN2234834_at215828_atCACNG8CTSCEPS15P1HCN2P2RX5-TAX1BP3MMP14
Genes (10): ABCB8 EML3 GYPA LATS2 LILRA2 PTPN21 RGSL1 TEDC1 TYR UPF3A

Column: pgpm-13-105.nxml--HS
Genes (9): CHAF1A DAZ1 DCAF8 DNASE1L3 KCNS2 ME1 PCDHB2 TNRC18 ZNF428

Column: pgpm-13-105.nxml--RS
Genes (11): AHI1 ARFGAP2 ATF3 CCDC116 CXADR DRP2 EXOC5 GHSR HIPK3 JMJD6 ZNF540

Column: pgpm-13-105.nxml--BN
Genes (9): ANKRD54 CACNG8 CTSC HAPLN2 HCN2 LIMK2 MMP14 UBN2 ZNF658
